Gene lists read by software from the paper's tables and supplementary files (Rummagene). Names were converted to human gene symbols, whatever the organism studied; row order is not kept.

Genes (557): SCAND3, LTK, SLC7A2, CHRNA6, SYN3, CCN1, NAPB, BUB1B, FCGR2B, PDE1B, PENK, SLC1A2, CYP4B1, AKAP5, GPR183, KLHL38, ATP2B3, KRT5, NRIP3, NCMAP, LY6D, RANBP3L, CYBRD1, IL1R2, TTYH2, VWC2L, ABCG2, SGCG, PAQR9, VWF, WDR49, FAM163A, FERD3L, ONECUT2, FGF12, S100B, KRT222, OPRD1, DLX2, PTPRR, KCNG3, KCNS2, PPL, ERICH5, TNFRSF10A, KCNN3, ADGRV1, ADAMTS4, OR2T8, OLFM4, TACR1, SLC39A12, AHNAK, COL4A5, PRKCB, ATP10A, GABRD, ABLIM2, WNT9B, MEPE, MEGF10, CAVIN2, CHI3L2, RGS6, CBLN2, CNTN5, ATP1A2, NTRK2, ATP8A2, DGKB, S100A9, STAT4, WSCD2, MCHR1, CYP24A1, TRPA1, ELMOD1, EVI2A, LRRN4, NELL1, GNG13, FAM107A, SERTM1, RET, MRO, GLT1D1, KANK1, TESPA1, MUC15, ASPA, CRYBG3, LRRC2, GPR158, SPPL2C, PRSS35, SLC7A11, PTPRO, SLC7A3, GRB7, CLEC4E, ENC1, EFEMP1, STAR, NPR3, FOXD4L6, HAPLN1, FSTL4, TLR4, CRH, EPN3, CXCR1, LOXHD1, ADAMTS3, CA2, ALOX5AP, PABPC1L2B, ANK1, VWA7, SSTR4, NPBWR2, KCNC2, C4orf50, HNF4A, TMEM132D, ATP4A, PKLR, UGT8, AGBL4, EMP1, SV2C, FLT1, SPTLC3, LRTM2, SOWAHB, ZNF366, KCNQ5, AZGP1, MAL2, NOS2, CPLX2, IL18R1, CCDC152, GALNTL5, GABRA4, OLFM3, HCN1, KCNJ3, DTHD1, TMEM144, P2RY1, CD163, HCN4, NKAIN4, SYTL4, GFAP, ADAD2, HECW1, FRMPD4, SH3RF2, HIPK4, LPAR4, PLIN1, CHRNA7, DLX1, FOXC2, C1QL3, AQP1, HAPLN4, NUPR1, SLC1A3, CALB1, RSPO2, FCGR3B, KCNK3, IPCEF1, GRIN2B, BDKRB1, PNOC, APLNR, ACP5, YAP1, LMNTD1, WFDC13, AGT, CCNO, C10orf105, APCDD1, NOTCH2, NBPF14, FFAR4, ATP13A4, ABTB3, TGFBR2, CLIC4, FPR3, CYP2J2, IGSF3, PLCXD3, EDNRB, KLF4, ALOXE3, LRRC32, GALNT17, HTR4, FGF16, PIEZO2, KIAA1549L, ST18, LHFPL4, CHRNB2, TDRD1, NDST3, OR14I1, SOSTDC1, PLCXD2, KIT, GASK1B, TUBA8, SELL, CCDC184, FNDC9, WNT2, KSR2, TRIML2, CD9, HS6ST3, KCNH1, SYT2, ABCA8, C12orf71, GFRA4, COL5A2, IL1RAPL2, CARTPT, CDH1, DMRTA1, CNGB1, ALDH1L1, SYT4, C11orf87, TLR1, KCNK15, SP8, OMD, GALNT15, PTHLH, VIM, LIN28B, YWHAG, SCGN, GPR141, RASD2, PTPN3, VCAN, CALM3, LRFN5, TRARG1, ACKR3, CDH18, ENPP2, SVOP, GPIHBP1, GABRB2, SRPX, LRP2, SP9, GJD4, SDR16C5, SLCO1C1, PMAIP1, DMRT3, HAS1, CDC50B, DLX5, PKD2L1, ZNF385D, ADRB3, TTC22, EGFL6, TEKT4, HUNK, PGR, SLC17A6, FSTL5, C10orf90, CACNG2, ARL9, TPBGL, MYT1L, HTR2A, TNFRSF10C, CPED1, AQP4, ABCB1, ITGB4, PAX7, RASGRF2, TRH, GJB3, SULT1C4, HSD11B1, LAD1, PABPC1L2A, SLC4A10, ZAR1, GREM2, RASSF9, SLC10A5, OTOS, SLC38A8, KRT19, CHRNA2, CD22, DRGX, GRPR, KCNH5, MYRF, CBLN1, KCNS1, ECM2, KCNC1, HTR5A, RTKN2, LRP4, PTH2R, CACNG1, MYH7, CALHM1, TAC3, EPHA4, MT1E, CNDP1, RGS1, SLC16A10, SPX, SLC32A1, CRYGA, MGAM, THSD4, GRIN2A, BMP6, KLF2, RFPL1, FREM3, HTR3B, SYT1, MYO10, SLC14A1, NYAP2, SPMIP2, TPBG, ERBB3, FHL5, VWA2, BMP3, GJA1, CD5, C4A, NMNAT2, FOXC1, CDH12, PARM1, STAP1, DOCK5, ETNPPL, BNC2, GABRG2, DRD5, PRSS16, IGF1, CRHR2, RTN4RL1, SLC10A4, P2RY2, PRSS12, RASL12, CD84, IQCJ, GLP2R, ATRNL1, FLT3, TCERG1L, FADS6, DUSP1, AKAIN1, SPTSSB, CHRM4, GABRG3, MAP3K9, EEF1A2, KCNA1, SH2D5, VNN2, FOS, SCN1A, DCLK3, GPR37, LYPD6B, SELENOP, CLEC5A, CALB2, LIX1, IRAG1, UNC5D, CD44, GAD2, MSC, PLP1, IFNA21, KLK6, PAK3, GABRA6, GJD2, SLC16A9, CAMKK1, ASTL, CRYM, LRP10, LRATD1, TAC1, CCDC80, CDH22, SIAH3, LITAF, GAD1, KCNJ6, PRLHR, LRRC38, C7, SERPINA3, MINDY4B, CERKL, ARMH2, C1QTNF2, TSHZ2, CRYAB, CR1, KDF1, ENTPD3, SHISA8, C21orf91, FGF9, TIE1, RHOV, AMPH, UTS2R, PDK4, MTUS2, OC90, NCALD, NPBWR1, GPRIN2, TNFRSF11B, YWHAH, TMPRSS5, HRH2, XCL1, PTF1A, C6orf141, LANCL3, ANGPTL4, HTR1A, FAM78B, SYT13, NEUROD1, CXCR2, HTR1E, GPR26, ID3, GALNTL6, KCNV1, PDE6H, ANKRD34C, CLCA4, CLMN, FATE1, RGS7BP, MET, ANTXR1, RTKN, CDH19, GMPR, MCHR2, CCDC177, TJP2, ATP1A4, SSTR3, CREG2, ZMAT4, ABCG4, SSPN, SLC16A1, IP6K3, SRGN, HAO2, VSTM5, TBX10, STYK1, CIDEA, SLC35F4, GPR149, PVALB, CDH9, DLX6, CHRM3, SCRT2, SPMAP2, FBLN7, CBLN4, CP, IL1R1, FAXC, NFE2, KCTD8, SLC51B, CDH7, HABP2, GPR83, GNG3, RGS8, TLX2, EIF4E1B, TRIM71, ANGPT1, VSTM2A, TAFA2, ZFHX3, RIMKLA, PCDH8, KCNA3, HHIP, PTTG1, C4B, SPARC, SERPINA5, SCNN1G, LAMP5, CUX2, TNC, CYP4F12, GABRA1, SMIM43, GREM1, SPP1, NEFH, VSNL1, ADH1B, VIP, RAB3B, CHRFAM7A, FST, SCN8A, NKX6-3, ESRP1, LINGO2, KCNB1, SCN5A
Column: 13024_2018_268_MOESM1_ESM.docx-1-Gene_name
Caption: In our available dataset, we identified 77 individuals homozygous for the C allele at rs3**1**  Table S1. Tissue samples available and selected for inclusion in this study. Table S2. DEGS in TCX. Positive fold change represents higher gene expression in SS than TT. Negative fold change represents lower gene expression in SS than TT. Table S3. DEGS in CER. Positive fold change represents higher gene expression in SS than TT. Negative fold change represents lower gene expression in SS than TT. Table S4. Overlapping genes between TCX and CER based on top 500 genes with |FC| ≥ 1.2 ranked by unadjusted p value. Table S5. Enrichment of modules for their respective DEG signatures. Table S6. Significant modules identified in the TCX and CER matched cases. Table S7. Significant modules identified in separate disease groups in TCX and CER. Table S8. Significant modules identified in the TCX and CER controls. (DOCX 54 kb)

Genes (7): LBX1, CPLX4, SLC6A5, GRM2, PAX2, CACNG3, SORCS3
Column: 13024_2018_268_MOESM1_ESM.docx-2-Gene_name

Genes (27): IGSF3, SLC32A1, RPP25, MCHR1, CHRNA2, ABTB3, GRIN2D, SCRT2, BEAN1, CYGB, ALOXE3, GREM2, GAD1, TLR4, SYN3, LGI2, GJD2, PARP4, GAD2, DPT, SIAH3, MARCHF4, HIPK4, SCGN, ACTC1, DUSP1, MYO16
Column: 13024_2018_268_MOESM1_ESM.docx-3-Gene_name

Paper: PMC6029036
